Source: Rummagene, which extracts columns of genes from supplementary tables. Genes are given as human symbols even where the study used another organism, and not in the table's order.

Genes (21): STAT6, IFIT2, TBP, IRF3, PPIB, MAP1LC3A, SDHA, IFI16, STAT5A, TNF, CXCL10, STAT2, AIM2, STAT1, NLRP3, IFNB1, IL1B, CXCL9, PYCARD, GSDMD, CASP1
Column: v1.xml-Table_1-Target

Paper: PMC7708400
